Paper: PMC11466959
Source: Rummagene, which extracts columns of genes from supplementary tables. Genes are given as human symbols even where the study used another organism, and not in the table's order.

Column: 44319_2024_236_MOESM1_ESM.pdf-0-Target
Genes (10): AFP, ALB, CAV1, CAV2, EGFR, LAMP1, RPS11, SCARB1, SCARB2, SLC10A1

Column: 44319_2024_236_MOESM1_ESM.pdf-1-ITGβ1
Genes (7): CAD, CD63, GPC5, LDLR, MOV10, POLR2A, SDC2
